Source: Rummagene, which extracts columns of genes from supplementary tables. Genes are given as human symbols even where the study used another organism, and not in the table's order.

Genes (34): AIRIM ARV1 CSTF1 FAF1 FAM120B GTF2H1 IKZF5 MED20 MIB1 MPG MRPL21 MRPL51 MRPS18C NDUFA2 NDUFA7 NMD3 PCMT1 POFUT1 POLR3C PPP2R3C PPWD1 PTCD3 RNF31 RUVBL1 SAP30BP SIRAL1 SLC25A32 SLC9D1 SOCS4 SPG7 TM2D2 TMEM203 TMEM60 UCHL5
Column: Table_2.XLS-STable_2-Unnamed_7
Caption: pairs which are individually associated with overall survival (OS) and disease-free survival (DFS) (see **Supplementary Table 2**)  Shifted H2H gene pairs associated with overall survival (OS) and disease free survival (DFS)  Click here for additional data file

Paper: PMC7817982
